Paper: PMC8883549 (part 2 of 4)
Gene lists read by software from the paper's tables and supplementary files (Rummagene). Names were converted to human gene symbols, whatever the organism studied; row order is not kept.

Column: 2020_274258_MA_TABLES_SUPPL.xlsx-Table_S8-Unnamed_24
Genes (178): AAAS, ACKR5, AGAP2, AMHR2, ANKRD52, APOF, ARHGAP9, ARHGEF25, ATF7, ATP23, ATP5F1B, ATP5MC2, AVIL, B4GALNT1, BAZ2A, BLOC1S1, CALCOCO1, CBX5, CD63, CDK2, CDK4, CNPY2, COPZ1, COQ10A, COXFA4L2, CS, CSAD, CTDSP2, CYP27B1, DCD, DCTN2, DDIT3, DGKA, DNAJC14, DTX3, EEF1AKMT3, EIF4B, ERBB3, ESPL1, ESYT1, GDF11, GLI1, GLS2, GPR84, GTSF1, HNRNPA1, HOXC10, HOXC11, HOXC12, HOXC13, HOXC4, HOXC5, HOXC6, HOXC8, HOXC9, HSD17B6, IGFBP6, IKZF4, IL23A, INHBC, INHBE, ITGA5, ITGA7, ITGB7, KIF5A, KRT1, KRT18, KRT2, KRT3, KRT4, KRT5, KRT6A, KRT6B, KRT6C, KRT7, KRT71, KRT72, KRT73, KRT74, KRT75, KRT76, KRT77, KRT78, KRT79, KRT8, KRT80, KRT81, KRT82, KRT83, KRT84, KRT85, KRT86, LACRT, LRP1, MAP3K12, MBD6, METTL1, MIP, MMP19, MUCL1, MYG1, MYL6, MYL6B, MYO1A, NAB2, NABP2, NACA, NCKAP1L, NEMP1, NEUROD4, NFE2, NPFF, NXPH4, OR10A7, OR10P1, OR6C1, OR6C2, OR6C3, OR6C4, OR6C6, OR6C65, OR6C68, OR6C70, OR6C74, OR6C75, OR6C76, OR9K2, ORMDL2, OS9, PA2G4, PAN2, PCBP2, PDE1B, PFDN5, PIP4K2C, PMEL, PPP1R1A, PRIM1, PRR13, PTGES3, PYM1, R3HDM2, RAB5B, RARG, RBMS2, RDH16, RDH5, RNF41, RPL41, RPS26, SARNP, SDR9C7, SHMT2, SLC39A5, SLC61A1, SMARCC2, SMUG1, SOAT2, SP1, SP7, SPRYD3, SPRYD4, STAC3, STAT2, STAT6, SUOX, TAC3, TARBP2, TESPA1, TIMELESS, TMT1B, TNS2, TSFM, TSPAN31, ZBTB39, ZC3H10, ZNF385A, ZNF740

Column: 2020_274258_MA_TABLES_SUPPL.xlsx-Table_S8-Unnamed_25
Genes (10): CPM, DYRK2, IFNG, IL22, IL26, MDM2, NUP107, RAP1B, SAXO6, SLC35E3

Column: 2020_274258_MA_TABLES_SUPPL.xlsx-Table_S8-Unnamed_27
Genes (54): ADSS1, AHNAK2, AKT1, AMN, ANKRD9, ASPG, ATP5MJ, BAG5, BRF1, BTBD6, C14orf180, CDC42BPB, CDCA4, CEP170B, CINP, CKB, CLBA1, COA8, CRIP1, CRIP2, DIO3, DYNC1H1, EIF5, EXOC3L4, GPR132, HSP90AA1, INF2, JAG2, KIF26A, KLC1, MARK3, MOK, MTA1, NUDT14, PACS2, PLD4, PPP1R13B, PPP2R5C, RCOR1, SIVA1, TDRD9, TECPR2, TEDC1, TEX22, TMEM121, TMEM179, TNFAIP2, TRAF3, TRMT61A, WDR20, XRCC3, ZBTB42, ZFYVE21, ZNF839

Column: 2020_274258_MA_TABLES_SUPPL.xlsx-Table_S8-Unnamed_28
Genes (23): APPBP2, BCAS3, BRIP1, CA4, CHCT1, CLTC, DHX40, EFCAB3, HEATR6, INTS2, MED13, METTL2A, NACA2, PPM1D, PTRH2, RNFT1, RPS6KB1, TBX2, TBX4, TLK2, TUBD1, USP32, VMP1

Column: 2020_274258_MA_TABLES_SUPPL.xlsx-Table_S8-Unnamed_29
Genes (9): ATP8B1, BOD1L2, FECH, NARS1, ONECUT2, ST8SIA3, TCF4, TXNL1, WDR7

Column: 2020_274258_MA_TABLES_SUPPL.xlsx-Table_S8-Unnamed_30
Genes (55): ADNP2, ATP9B, BCL2, C18orf63, CBLN2, CCDC102B, CD226, CDH19, CDH7, CNDP1, CNDP2, CTDP1, CYB5A, DIPK1C, DOK6, DSEL, FBXO15, GALR1, HMSD, HSBP1L1, KCNG2, KDSR, MBP, NETO1, NFATC1, PARD6G, PHLPP1, PTGR3, RBFA, RELCH, RTTN, SALL3, SERPINB10, SERPINB11, SERPINB12, SERPINB13, SERPINB2, SERPINB3, SERPINB4, SERPINB5, SERPINB7, SERPINB8, SLC66A2, SMIM21, SOCS6, TIMM21, TMX3, TNFRSF11A, TSHZ1, TXNL4A, VPS4B, ZCCHC2, ZNF236, ZNF407, ZNF516

Column: 2020_274258_MA_TABLES_SUPPL.xlsx-Table_S8-Unnamed_31
Genes (230): A1BG, AURKC, BRSK1, C19orf18, CACNG6, CACNG7, CACNG8, CCDC106, CDC42EP5, CEACAM18, CHMP2A, CLDND2, CNOT3, COX6B2, DNAAF3, DPRX, DUXA, EPN1, EPS8L1, ERVV-1, ERVV-2, ETFB, FCAR, FIZ1, FPR1, FPR2, FPR3, GALP, GARIN5B, GP6, HAS1, HSPBP1, IL11, ISOC2, KIR2DL1, KIR2DL3, KIR2DL4, KIR2DS4, KIR3DL1, KIR3DL2, KIR3DL3, KMT5C, LAIR1, LAIR2, LENG1, LENG8, LENG9, LILRA1, LILRA2, LILRA3, LILRA4, LILRA5, LILRA6, LILRB1, LILRB2, LILRB3, LILRB4, LILRB5, LIM2, MBOAT7, MYADM, MZF1, NAT14, NCR1, NDUFA3, NKG7, NLRP11, NLRP12, NLRP13, NLRP2, NLRP4, NLRP5, NLRP7, NLRP8, NLRP9, OSCAR, PEG3, PPP1R12C, PPP2R1A, PPP6R1, PRKCG, PRPF31, PTPRH, RDH13, RFPL4A, RPL28, RPS5, RPS9, SBK2, SBK3, SHISA7, SIGLEC10, SIGLEC12, SIGLEC14, SIGLEC5, SIGLEC6, SIGLEC8, SLC27A5, SPACA6, SSC5D, SYT5, TARM1, TFPT, TMC4, TMEM150B, TMEM190, TMEM238, TMEM86B, TNNI3, TNNT1, TRIM28, TSEN34, TTYH1, U2AF2, UBE2M, UBE2S, USP29, VN1R1, VN1R2, VN1R4, VSTM1, ZBTB45, ZFP28, ZIK1, ZIM2, ZIM3, ZNF132, ZNF134, ZNF135, ZNF154, ZNF160, ZNF17, ZNF175, ZNF211, ZNF256, ZNF264, ZNF274, ZNF28, ZNF304, ZNF320, ZNF324, ZNF324B, ZNF329, ZNF331, ZNF347, ZNF350, ZNF415, ZNF416, ZNF417, ZNF418, ZNF419, ZNF432, ZNF444, ZNF446, ZNF460, ZNF468, ZNF470, ZNF471, ZNF480, ZNF497, ZNF524, ZNF525, ZNF528, ZNF530, ZNF534, ZNF543, ZNF544, ZNF547, ZNF548, ZNF549, ZNF550, ZNF551, ZNF552, ZNF577, ZNF578, ZNF579, ZNF580, ZNF581, ZNF582, ZNF583, ZNF584, ZNF586, ZNF587, ZNF587B, ZNF600, ZNF606, ZNF610, ZNF611, ZNF613, ZNF614, ZNF615, ZNF616, ZNF628, ZNF649, ZNF665, ZNF667, ZNF671, ZNF677, ZNF701, ZNF71, ZNF749, ZNF761, ZNF765, ZNF766, ZNF772, ZNF773, ZNF776, ZNF784, ZNF787, ZNF8, ZNF805, ZNF808, ZNF813, ZNF814, ZNF816, ZNF816-ZNF321P, ZNF83, ZNF835, ZNF836, ZNF837, ZNF841, ZNF845, ZNF865, ZNF880, ZSCAN1, ZSCAN18, ZSCAN22, ZSCAN4, ZSCAN5A, ZSCAN5B

Column: 2020_274258_MA_TABLES_SUPPL.xlsx-Table_S8-Unnamed_32
Genes (77): ABCG1, ADARB1, AGPAT3, AIRE, C21orf58, C2CD2, CBS, CFAP410, COL18A1, COL6A1, COL6A2, CRYAA, CSTB, DIP2A, DNMT3L, FTCD, GATD3, HSF2BP, ICOSLG, ITGB2, KRTAP10-1, KRTAP10-10, KRTAP10-11, KRTAP10-12, KRTAP10-2, KRTAP10-3, KRTAP10-4, KRTAP10-5, KRTAP10-6, KRTAP10-7, KRTAP10-8, KRTAP10-9, KRTAP12-1, KRTAP12-2, KRTAP12-3, KRTAP12-4, LRRC3, LSS, MCM3AP, NDUFV3, PCBP3, PCNT, PDE9A, PDXK, PFKL, PKNOX1, POFUT2, PRDM15, PRMT2, PTTG1IP, PWP2, RIPK4, RRP1, RRP1B, RSPH1, S100B, SIK1, SLC19A1, SLC37A1, SLX9, SPATC1L, SUMO3, TFF1, TFF2, TFF3, TMPRSS2, TMPRSS3, TRAPPC10, TRPM2, TSPEAR, U2AF1, UBASH3A, UBE2G2, UMODL1, WDR4, YBEY, ZBTB21

Column: 2020_274258_MA_TABLES_SUPPL.xlsx-Table_S9-Unnamed_1
Genes (102): ACAP3, ACOT7, ACTRT2, AGRN, AJAP1, ANKRD65, ARHGEF16, ATAD3A, ATAD3B, ATAD3C, AURKAIP1, B3GALT6, C1QTNF12, C1orf159, C1orf174, CALML6, CAMTA1, CCDC27, CCNL2, CDK11A, CDK11B, CEP104, CFAP74, CHD5, CPTP, DFFB, DNAJC11, DVL1, ESPN, FAAP20, FNDC10, GABRD, GNB1, GPR153, HES2, HES3, HES4, HES5, ICMT, INTS11, ISG15, KCNAB2, KLHL17, KLHL21, LRRC47, MEGF6, MIB2, MMEL1, MMP23B, MORN1, MRPL20, MXRA8, NADK, NOC2L, NOL9, NPHP4, OR4F16, OR4F29, OR4F3, OR4F5, PANK4, PER3, PERM1, PEX10, PHF13, PLCH2, PLEKHG5, PLEKHN1, PRDM16, PRKCZ, PRXL2B, PUSL1, RER1, RNF207, RNF223, RPL22, SAMD11, SCNN1D, SDF4, SKI, SLC35E2B, SSU72, TAS1R1, TAS1R3, THAP3, TMEM240, TMEM278, TMEM52, TNFRSF14, TNFRSF18, TNFRSF25, TNFRSF4, TP73, TPRG1L, TTC34, TTLL10, UBE2J2, UTS2, VAMP3, VWA1, WRAP73, ZBTB48

Column: 2020_274258_MA_TABLES_SUPPL.xlsx-Table_S9-Unnamed_2
Genes (105): AHDC1, ARID1A, ATP5IF1, AUNIP, CATSPER4, CD164L2, CD52, CEP85, CLIC4, CNKSR1, CNR2, CRYBG2, DHDDS, DNAJC8, ELOA, EPB41, EXTL1, EYA3, FAM110D, FAM76A, FCN3, FGR, FUCA1, GALE, GMEB1, GPATCH3, GPN2, GPR3, GRHL3, HMGCL, HMGN2, ID3, IFI6, IFNLR1, IL22RA1, KDF1, LAPTM5, LDLRAP1, LIN28A, LYPLA2, MACO1, MAN1C1, MAP3K6, MATN1, MECR, MED18, MTFR1L, MYOM3, NCMAP, NIPAL3, NR0B2, NUDC, OPRD1, PAFAH2, PAQR7, PDIK1L, PHACTR4, PIGV, PITHD1, PNRC2, PPP1R8, PTAFR, PTPRU, RAB42, RCAN3, RCC1, RHCE, RHD, RPA2, RPL11, RPS6KA1, RSRP1, RUNX3, SELENON, SESN2, SFN, SH3BGRL3, SLC30A2, SLC9A1, SMPDL3B, SRRM1, SRSF10, SRSF4, STMN1, STPG1, STX12, SYF2, SYTL1, TAF12, TENT5B, THEMIS2, TMEM200B, TMEM222, TMEM50A, TRIM63, TRNAU1AP, TRNP1, UBXN11, WASF2, WDTC1, XKR8, YTHDF2, ZDHHC18, ZNF593, ZNF683

Column: 2020_274258_MA_TABLES_SUPPL.xlsx-Table_S9-Unnamed_3
Genes (43): ABCA4, ABCD3, AGL, ALG14, ARHGAP29, BCAR3, CCDC18, CDC14A, CNN3, DBT, DIPK1A, DNTTIP2, DPH5, DPYD, DR1, EVI5, EXTL2, F3, FNBP1L, FRRS1, GCLM, GPR88, LRRC39, MTF2, PALMD, PLPPR4, PLPPR5, PTBP2, RPL5, RTCA, RWDD3, S1PR1, SASS6, SLC30A7, SLC35A3, SLC44A3, SLC71A1, SNX7, TLCD4, TLCD4-RWDD3, TMED5, TRMT13, VCAM1

Column: 2020_274258_MA_TABLES_SUPPL.xlsx-Table_S9-Unnamed_4
Genes (163): ACKR1, ADAMTS4, AIM2, ALDH9A1, APCS, APOA2, ARHGAP30, ARHGEF11, ATF6, ATP1A2, ATP1A4, B4GALT3, BCAN, BGLAP, C1orf226, CADM3, CASQ1, CCDC190, CCT3, CD1A, CD1B, CD1C, CD1D, CD1E, CD244, CD48, CD5L, CD84, CFAP126, CFAP45, COPA, CRABP2, CRP, DCAF8, DDR2, DEDD, DUSP12, DUSP23, ETV3, ETV3L, F11R, FAM78B, FCER1A, FCER1G, FCGR2A, FCGR2B, FCGR2C, FCGR3A, FCGR3B, FCRL1, FCRL2, FCRL3, FCRL4, FCRL5, FCRL6, FCRLA, FCRLB, GLMP, GPATCH4, HAPLN2, HDGF, HSD17B7, HSPA6, IFI16, IGSF8, IGSF9, ILDR2, INSRR, IQGAP3, ISG20L2, ITLN1, ITLN2, KCNJ10, KCNJ9, KIRREL1, KLHDC9, LMNA, LMX1A, LRRC52, LRRC71, LY9, MEF2D, METTL25B, MEX3A, MGST3, MNDA, MPZ, MRPL24, NAXE, NCSTN, NDUFS2, NECTIN4, NES, NHLH1, NIT1, NOS1AP, NR1I3, NTRK1, NUF2, OLFML2B, OR10J1, OR10J5, OR10K1, OR10K2, OR10R2, OR10T2, OR10X1, OR10Z1, OR6K2, OR6K3, OR6K6, OR6N1, OR6N2, OR6P1, OR6Y1, PAQR6, PBX1, PCP4L1, PEA15, PEAR1, PEX19, PFDN2, PIGM, PMF1, PMF1-BGLAP, POGK, PPOX, PRCC, PYHIN1, RGS4, RGS5, RHBG, RXRG, SDHC, SEMA4A, SH2D1B, SH2D2A, SLAMF1, SLAMF6, SLAMF7, SLAMF8, SLAMF9, SLC25A44, SMG5, SPATA46, SPTA1, TADA1, TAGLN2, TMCO1, TMEM79, TOMM40L, TSACC, TSTD1, TTC24, UAP1, UCK2, UFC1, UHMK1, USF1, USP21, VANGL2, VHLL, VSIG8

Column: 2020_274258_MA_TABLES_SUPPL.xlsx-Table_S9-Unnamed_5
Genes (7): CEP170, CHML, EXO1, MAP1LC3C, OPN3, PLD5, WDR64

Column: 2020_274258_MA_TABLES_SUPPL.xlsx-Table_S9-Unnamed_11
Genes (87): ADGRB3, AKIRIN2, ANKRD6, B3GAT2, BACH2, BCKDHB, C6orf163, CASP8AP2, CD109, CDC50A, CEP162, CFAP206, CGA, CGAS, CNR1, COL12A1, COL19A1, COL9A1, COX7A2, CYB5R4, DDX43, DOP1A, DPPA5, EEF1A1, ELOVL4, EPHA7, EYS, FAM135A, FILIP1, GABRR1, GABRR2, GJA10, GJB7, HMGN3, HTR1B, HTR1E, IBTK, IMPG1, IRAK1BP1, KCNQ5, KHDC1, KHDC1L, KHDC3L, LCA5, LMBRD1, LYRM2, MAP3K7, MDN1, ME1, MRAP2, MTO1, MYO6, NT5E, OGFRL1, OOEP, ORC3, PGM3, PHF3, PHIP, PM20D2, PNRC1, PRSS35, RARS2, RIMS1, RIPPLY2, RNGTT, RRAGD, RWDD2A, SDHAF4, SENP6, SH3BGRL2, SLC17A5, SLC35A1, SMAP1, SMIM8, SNAP91, SNX14, SPACA1, SRSF12, SYNCRIP, TBX18, TENT5A, TPBG, TTK, UBE2J1, UBE3D, ZNF292

Column: 2020_274258_MA_TABLES_SUPPL.xlsx-Table_S9-Unnamed_12
Genes (38): ABRACL, ADAT2, ADGB, ADGRG6, AIG1, ARFGEF3, CCDC28A, CITED2, ECT2L, EPM2A, FBXO30, FUCA2, GRM1, HEBP2, HECA, HIVEP2, IFNGR1, IL22RA2, LTV1, NHSL1, NMBR, OLIG3, PBOV1, PERP, PEX3, PHACTR2, PLAGL1, RAB32, REPS1, SF3B5, SHPRH, STX11, STXBP5, TNFAIP3, TXLNB, UTRN, VTA1, ZC2HC1B

Column: 2020_274258_MA_TABLES_SUPPL.xlsx-Table_S9-Unnamed_13
Genes (106): AASS, AGBL3, AHCYL2, AKR1B1, AKR1B10, AKR1B15, AKR1D1, ARF5, ASB15, ATP6V0A4, ATP6V1F, BPGM, CADPS2, CALD1, CALU, CCDC136, CEP41, CHCHD3, CHRM2, CNOT4, COPG2, CPA1, CPA2, CPA4, CPA5, CPED1, CREB3L2, CYREN, DGKI, EXOC4, FAM180A, FAM3C, FEZF1, FLNC, FSCN3, GARIN1A, GARIN1B, GCC1, GPR37, GRM8, HILPDA, HYAL4, IFT56, IMPDH1, ING3, IQUB, IRF5, KCND2, KCP, KIAA1549, KLF14, KLHDC10, KLRG2, LEP, LMOD2, LRGUK, LRRC4, LUC7L2, MEST, METTL2B, MKLN1, MTPN, NDUFA5, NRF1, NUP205, OPN1SW, PAX4, PLXNA4, PODXL, POT1, PRRT4, PTN, PTPRZ1, RBM28, RNF133, RNF148, SLC13A1, SLC13A4, SLC35B4, SMO, SND1, SPAM1, SSMEM1, STMP1, STRA8, STRIP2, SVOPL, TAS2R16, TMEM140, TMEM209, TMEM213, TMEM229A, TNPO3, TRIM24, TSGA13, TSPAN12, TSPAN33, UBE2H, UBN2, WASL, WDR91, WNT16, ZC3HAV1, ZC3HAV1L, ZC3HC1, ZNF800

Column: 2020_274258_MA_TABLES_SUPPL.xlsx-Table_S9-Unnamed_14
Genes (75): AGPAT5, ANGPT2, ARHGEF10, BLK, C8orf74, CLDN23, CLN8, CSMD1, CTSB, DEFA1, DEFA1B, DEFA3, DEFA4, DEFA5, DEFA6, DEFB1, DEFB103A, DEFB103B, DEFB104A, DEFB104B, DEFB105A, DEFB105B, DEFB106A, DEFB106B, DEFB107A, DEFB107B, DEFB109B, DEFB130A, DEFB134, DEFB135, DEFB136, DEFB4A, DEFB4B, DLGAP2, ERI1, ERICH1, FAM167A, FAM86B1, FAM86B2, FAM90A10, FAM90A14, FAM90A18, FAM90A19, FAM90A7, FAM90A8, FAM90A9, FBXO25, FDFT1, GATA4, KBTBD11, LONRF1, MCPH1, MFHAS1, MSRA, MTMR9, MYOM2, NEIL2, OR4F21, PINX1, PPP1R3B, PRAG1, PRSS55, RP1L1, SLC35G5, SOX7, SPAG11A, SPAG11B, TDRP, TNKS, USP17L2, XKR5, XKR6, ZNF596, ZNF705D, ZNF705G

Column: 2020_274258_MA_TABLES_SUPPL.xlsx-Table_S9-Unnamed_17
Genes (179): ABHD17B, AGTPBP1, ALDH1A1, ALDH1B1, ALDOB, ALG2, ANKRD18A, ANKRD20A1, ANKS6, ANP32B, ANXA1, AOPEP, APBA1, ASPN, AUH, BAAT, BARX1, BICD2, C9orf153, C9orf40, C9orf57, C9orf85, CARD19, CARNMT1, CAVIN4, CCDC180, CDC14B, CDK20, CEMIP2, CENPP, CEP78, CFAP95, CKS2, CNTNAP3, CNTNAP3B, COL15A1, CORO2A, CTSL, CTSV, CYLC2, DAPK1, DIRAS2, ECM2, ENTREP1, ERCC6L2, ERP44, FAM120A, FAM120AOS, FANCC, FBP1, FBP2, FGD3, FOXB2, FOXD4L3, FOXD4L4, FOXD4L5, FOXD4L6, FOXE1, FRMD3, FXN, GABBR2, GADD45G, GALNT12, GAS1, GCNT1, GDA, GKAP1, GNA14, GNAQ, GOLM1, GRIN3A, HABP4, HEMGN, HNRNPK, HSD17B3, IARS1, IDNK, IGFBPL1, INVS, IPPK, ISCA1, KIF27, KLF9, MAMDC2, MRPL50, MSANTD3, MSANTD3-TMEFF1, NAA35, NANS, NCBP1, NFIL3, NINJ1, NMRK1, NOL8, NR4A3, NTRK2, NUTM2F, NUTM2G, NXNL2, OGN, OMD, OSTF1, PABIR1, PCSK5, PGAP4, PGM5, PHF2, PIP5K1B, PLPPR1, PPP3R2, PRKACG, PRUNE2, PRXL2C, PSAT1, PTAR1, PTCH1, PTPDC1, QNG1, RASEF, RFK, RMI1, RNF20, ROR2, RORB, S1PR3, SEC61B, SECISBP2, SEMA4D, SHC3, SLC28A3, SLC35D2, SLC71A2, SMC5, SPATA31A1, SPATA31A3, SPATA31A5, SPATA31A6, SPATA31A7, SPATA31C1, SPATA31C2, SPATA31D1, SPATA31D4, SPATA31E1, SPIN1, SPTLC1, STX17, SUSD3, SYK, TBC1D2, TDRD7, TEX10, TGFBR1, TJP2, TLE1, TLE4, TMC1, TMEFF1, TMEM252, TMOD1, TRIM14, TRMO, TRPM3, TRPM6, TSTD2, TUT7, UBQLN1, VPS13A, WNK2, XPA, ZFAND5, ZNF169, ZNF189, ZNF367, ZNF484, ZNF510, ZNF658, ZNF782, ZNG1E, ZNG1F

Column: 2020_274258_MA_TABLES_SUPPL.xlsx-Table_S9-Unnamed_18
Genes (88): ACBD7, ADARB2, AKR1C1, AKR1C2, AKR1C3, AKR1C4, AKR1C8, AKR1E2, ANKRD16, ARL5B, ASB13, ATP5F1C, BEND7, C1QL3, CACNB2, CALML3, CALML5, CAMK1D, CCDC3, CDC123, CDNF, CELF2, CUBN, DCLRE1C, DHTKD1, DIP2C, ECHDC3, FAM107B, FAM171A1, FBH1, FRMD4A, GATA3, GDI2, GTPBP4, HACD1, HSPA14, IDI1, IDI2, IL15RA, IL2RA, ITGA8, ITIH2, ITIH5, KIN, KLF6, LARP4B, MCM10, MEIG1, MINDY3, MRC1, NET1, NMT2, NSUN6, NUDT5, OLAH, OPTN, PFKFB3, PFKP, PHYH, PITRM1, PLXDC2, PRKCQ, PROSER2, PRPF18, PTER, RBM17, RPP38, RSU1, SEC61A2, SEPHS1, SFMBT2, SLC39A12, ST8SIA6, STAM, SUV39H2, TAF3, TASOR2, TMEM236, TRDMT1, TUBAL3, TUBB8, UCMA, UCN3, UPF2, USP6NL, VIM, WDR37, ZMYND11

Column: 2020_274258_MA_TABLES_SUPPL.xlsx-Table_S9-Unnamed_19
Genes (52): ACTA2, ADIRF, ANKRD1, ANKRD22, ATAD1, BMPR1A, BTAF1, CH25H, CPEB3, CYP26A1, CYP26C1, EXOC6, FAM25A, FAS, FGFBP3, GLUD1, HECTD2, HHEX, HTR7, IDE, IFIT1, IFIT1B, IFIT2, IFIT3, IFIT5, KIF11, KIF20B, KLLN, LDB3, LIPA, LIPF, LIPJ, LIPK, LIPM, LIPN, MINPP1, MMRN2, NUTM2A, NUTM2D, OPN4, PANK1, PAPSS2, PCGF5, PPP1R3C, PTEN, RNLS, RPP30, SHLD2, SLC16A12, SNCG, STAMBPL1, TNKS2

Column: 2020_274258_MA_TABLES_SUPPL.xlsx-Table_S9-Unnamed_20
Genes (75): ABRAXAS2, ACADSB, ADAM12, ADAM8, ADGRA1, ARMS2, BCCIP, BNIP3, BTBD16, BUB3, C10orf120, C10orf88, C10orf90, CALY, CFAP46, CHST15, CLRN3, CPXM2, CTBP2, CUZD1, CYP2E1, DHX32, DMBT1, DOCK1, DPYSL4, DUX4, EBF3, ECHS1, EDRF1, EEF1AKMT2, FAM24A, FAM24B, FAM53B, FANK1, FOXI2, FRG2B, FUOM, GLRX3, GPR26, HMX2, HMX3, HTRA1, IKZF5, INPP5A, INSYN2A, JAKMIP3, KNDC1, LHPP, LRRC27, MGMT, MKI67, MMP21, MTG1, NKX1-2, NKX6-2, NPS, OAT, PAOX, PLEKHA1, PPP2R2D, PRAP1, PSTK, PTPRE, PWWP2B, SPRN, STK32C, SYCE1, TCERG1L, TEX36, TUBGCP2, UROS, UTF1, VENTX, ZNF511, ZRANB1

Column: 2020_274258_MA_TABLES_SUPPL.xlsx-Table_S9-Unnamed_21
Genes (12): ANGPTL5, ARHGAP42, BIRC2, BIRC3, CCDC82, CEP126, CFAP300, CNTN5, JRKL, PGR, TRPC6, YAP1

Column: 2020_274258_MA_TABLES_SUPPL.xlsx-Table_S9-Unnamed_22
Genes (35): ALG9, ARHGAP20, ATM, BCO2, BTG4, C11orf52, C11orf65, C11orf87, CFAP68, CRYAB, DDX10, DIXDC1, DLAT, EXPH5, FDX1, FDXACB1, HOATZ, HSPB2, IL18, LAYN, NKAPD1, PIH1D2, PLET1, POGLUT3, POU2AF1, POU2AF2, POU2AF3, PPP2R1B, PTS, RDX, SDHD, SIK2, TEX12, TIMM8B, ZC3H12C

Column: 2020_274258_MA_TABLES_SUPPL.xlsx-Table_S9-Unnamed_23
Genes (90): ACAD8, ACRV1, ADAMTS15, ADAMTS8, APLP2, ARHGAP32, B3GAT1, BARX2, CCDC15, CDON, CHEK1, DCPS, DDX25, EI24, ESAM, ETS1, FEZ1, FLI1, FOXRED1, FYRD1, GLB1L2, GLB1L3, GRAMD1B, HEPACAM, HEPN1, HYLS1, IGSF9B, JAM3, KCNJ1, KCNJ5, KIRREL3, MSANTD2, NCAPD3, NFRKB, NRGN, NTM, OPCML, OR10G4, OR10G7, OR10G8, OR10G9, OR10S1, OR4D5, OR6M1, OR6T1, OR6X1, OR8A1, OR8B12, OR8B2, OR8B3, OR8B4, OR8B8, OR8D1, OR8D2, OR8D4, OR8G1, OR8G5, PANX3, PATE1, PATE2, PATE3, PATE4, PKNOX2, PRDM10, PUS3, ROBO3, ROBO4, RPUSD4, SCN3B, SIAE, SIRAL1, SLC37A2, SNX19, SPA17, SPATA19, SRPRA, ST14, ST3GAL4, STT3A, THYN1, TIRAP, TMEM218, TMEM225, TMEM45B, TP53AIP1, VPS26B, VSIG2, VWA5A, ZBTB44, ZNF202

Column: 2020_274258_MA_TABLES_SUPPL.xlsx-Table_S9-Unnamed_24
Genes (29): ALOX5AP, B3GLCT, BRCA2, CCDC169, CCDC169-SOHLH2, CCNA1, DCLK1, FRY, HMGB1, HSPH1, KATNAL1, KL, MAB21L1, MEDAG, MTUS2, N4BP2L1, N4BP2L2, NBEA, PDS5B, RFC3, RXFP2, SLC7A1, SOHLH2, SPART, STARD13, TEX26, UBL3, USPL1, ZAR1L

Column: 2020_274258_MA_TABLES_SUPPL.xlsx-Table_S9-Unnamed_26
Genes (43): ABHD13, ADPRHL1, ANKRD10, ARGLU1, ARHGEF7, ATP11A, ATP4B, CARS2, CDC16, CHAMP1, COL4A1, COL4A2, CUL4A, DAOA, DCUN1D2, EFNB2, F10, F7, GAS6, GRK1, GRTP1, ING1, IRS2, LAMP1, LIG4, MCF2L, MYO16, NALF1, NAXD, PCID2, PROZ, RAB20, RASA3, SLC10A2, SLC9D1, SOX1, SPACA7, TEX29, TFDP1, TMEM255B, TNFSF13B, TUBGCP3, UPF3A

Column: 2020_274258_MA_TABLES_SUPPL.xlsx-Table_S9-Unnamed_29
Genes (99): ANKRD63, B2M, BAHD1, BMF, BUB1B, C15orf62, CAPN3, CATSPER2, CCDC32, CCDC9B, CCNDBP1, CDAN1, CHAC1, CHST14, CKMT1A, CKMT1B, CTDSPL2, DISP2, DLL4, DNAJC17, DUOX1, DUOX2, DUOXA1, DUOXA2, EHD4, EIF3J, ELL3, EPB42, EXD1, FRMD5, GANC, GCHFR, GOLM2, HAUS2, HYPK, INO80, ITPKA, IVD, JMJD7, JMJD7-PLA2G4B, KNL1, KNSTRN, LCMT2, LRRC57, LTK, MAP1A, MAPDA, MAPKBP1, MFAP1, MGA, NDUFAF1, NUSAP1, OIP5, PAK6, PATL2, PDIA3, PHGR1, PLA2G4B, PLA2G4D, PLA2G4E, PLA2G4F, PLCB2, PPIP5K1, PPP1R14D, RAD51, RHOV, RMDN3, RPAP1, RPUSD2, RTF1, SERF2, SERINC4, SHF, SLC28A2, SNAP23, SORD, SPG11, SPINT1, SPTBN5, SRP14, STARD9, STRC, TERB2, TGM5, TGM7, TMEM62, TMEM87A, TP53BP1, TRIM69, TTBK2, TUBGCP4, TYRO3, UBR1, VPS18, VPS39, WDR76, ZFYVE19, ZNF106, ZSCAN29

Column: 2020_274258_MA_TABLES_SUPPL.xlsx-Table_S9-Unnamed_30
Genes (77): ABHD2, ACAN, ADAMTS17, AEN, AGBL1, AKAP13, ALDH1A3, ANPEP, AP3S2, ARPIN-AP3S2, ARRDC4, ASB7, BLM, CERS3, CHD2, CHSY1, CIB1, CRTC3, DET1, FAM174B, FANCI, FES, FURIN, GDPGP1, HAPLN3, HDDC3, IDH2, IGF1R, IQGAP1, ISG20, KIF7, KLHL25, LINS1, LRRC28, LRRK1, LYSMD4, MAN2A2, MCTP2, MEF2A, MESP1, MESP2, MFGE8, MRPL46, MRPS11, NGRN, NR2F2, NTRK3, OR4F15, OR4F6, PCSK6, PEX11A, PGPEP1L, PLIN1, POLG, PRC1, RCCD1, RGMA, RHCG, RLBP1, SELENOS, SEMA4B, SLCO3A1, SNRPA1, SPATS1, ST8SIA2, SV2B, SYNM, TARS3, TICRR, TM2D3, TTC23, TTLL13, UNC45A, VPS33B, WDR93, ZNF710, ZNF774

Column: 2020_274258_MA_TABLES_SUPPL.xlsx-Table_S9-Unnamed_31
Genes (94): ABCC11, ABCC12, ADCY7, ADGRG1, ADGRG3, ADGRG5, AKTIP, AMFR, ARL2BP, BBS2, BRD7, C16orf78, CAPNS2, CBLN1, CCDC102A, CCL17, CCL22, CDH8, CES1, CES5A, CETP, CFAP20, CFAP263, CHD9, CIAPIN1, CNEP1R1, CNGB1, CNOT1, COQ9, CPNE2, CSNK2A2, CX3CL1, CYLD, DNAJA2, DOK4, DRC7, FTO, GINS3, GNAO1, GOT2, GPT2, HEATR3, HERPUD1, IRX3, IRX5, IRX6, ITFG1, KATNB1, KIFC3, LONP2, LPCAT2, MMP15, MMP2, MT1A, MT1B, MT1E, MT1F, MT1G, MT1H, MT1M, MT1X, MT2A, MT3, MT4, N4BP1, NDRG4, NETO2, NKD1, NLRC5, NOD2, NUDT21, NUP93, OGFOD1, PHKB, PLLP, POLR2C, PRSS54, PSME3IP1, RBL2, RPGRIP1L, RSPRY1, SALL1, SETD6, SIAH1, SLC12A3, SLC38A7, SLC6A2, SNX20, SPMIP8, TENT4B, TOX3, USB1, ZNF319, ZNF423

Column: 2020_274258_MA_TABLES_SUPPL.xlsx-Table_S9-Unnamed_32
Genes (34): ADNP2, ATP9B, C18orf63, CBLN2, CCDC102B, CD226, CNDP1, CNDP2, CTDP1, CYB5A, DIPK1C, DOK6, FBXO15, GALR1, HSBP1L1, KCNG2, MBP, NETO1, NFATC1, PARD6G, PTGR3, RBFA, RTTN, SALL3, SLC66A2, SMIM21, SOCS6, TIMM21, TMX3, TSHZ1, TXNL4A, ZNF236, ZNF407, ZNF516
